Paper: PMC12324221
Source: Rummagene, which extracts columns of genes from supplementary tables. Genes are given as human symbols even where the study used another organism, and not in the table's order.

Column: media-1.pdf-0-Unnamed_1
Genes (7): NECTIN2, NT5E, PDCD1LG2, NECTIN3, PVR, CD274, ENTPD1

Column: media-1.pdf-1-Gene_Name
Genes (25): EOMES, MS4A1, CD68, CCL13, KLRD1, GZMA, CD8A, CD8B, CD84, CD209, GNLY, CD19, KLRB1, CD244, KLRK1, GZMB, TNFRSF17, PTPRC, BLK, LAG3, CD163, PRF1, CTSW, HSD11B1, GZMH

Column: media-1.pdf-2-MS4A2
Genes (16): IL21R, XCL2, SH2D1A, KIR3DL1, FOXP3, CSF3R, TBX21, FCGR3A, CD3E, CD3G, CD6, S100A12, KIR3DL2, NCR1, CD3D, TPSAB1

Column: media-1.pdf-3-Marker
Genes (7): NCAM1, CD14, CD19, KCNN4, CD4, CD69, CD8A

Column: media-1.pdf-4-Gene_name
Genes (5): AICDA, TPSAB1, IL1A, CD14, FUT7

Column: media-1.pdf-6-APOE
Genes (5): IL23A, CXCL3, HLA-DQA1, CXCL2, SLC11A1

Column: media-1.pdf-7-CREB5
Genes (5): THBD, SERPINB2, CX3CR1, LILRB2, SH2D1B

Column: media-1.pdf-9-KLRG1
Genes (5): NLRP3, CCL8, LILRB3, IL23R, PLAU

Column: media-1.pdf-10-MSR1
Genes (5): MRC1, THBS1, LILRA1, AXL, CCL20

Column: media-1.pdf-11-Unnamed_1
Genes (5): NRP1, CMKLR1, CD36, CX3CL1, IL11

Column: media-1.pdf-12-Unnamed_1
Genes (6): HLA-DQB1, TLR8, CD160, FOXJ1, CLEC7A, ITGB3

Column: media-1.pdf-14-Unnamed_1
Genes (6): CD163, TREM1, CSF1R, EOMES, AMBP, CLEC5A
